Paper: PMC6757060
Gene lists read by software from the paper's tables and supplementary files (Rummagene). Names were converted to human gene symbols, whatever the organism studied; row order is not kept.

Column: 41523_2019_126_MOESM2_ESM.xlsx-Supplementary_Dataset_2-CALL
Caption: Next-generation sequencing MSK-IMPACT data generated during this study, are publicly available in cBioPortal at https://identifiers.org/cbioportal:brca_mskcc_**2**  Data Set 2
Genes (51): SLC39A6, EGFR, PHGDH, ACTR3B, FOXC1, CDH3, SFRP1, CCNB1, KRT17, MAPT, GPR160, ESR1, BLVRA, ORC6, PTTG1, KRT5, BCL2, UBE2T, BIRC5, CXXC5, NUF2, TYMS, MLPH, PTPRC, UBE2C, CDC6, FGFR4, CENPF, EXO1, MKI67, ANLN, MYBL2, PGR, CCNE1, NDC80, BAG1, CDC20, MDM2, MELK, MMP11, TMEM45B, NAT1, RRM2, FOXA1, GRB7, KRT14, KIF2C, ERBB2, CEP55, MYC, MIA
